Gene lists read by software from the paper's tables and supplementary files (Rummagene). Names were converted to human gene symbols, whatever the organism studied; row order is not kept.

Genes (146): ABAT, ABHD2, ABTB3, ACAA1, ACAD8, ACADL, ACAT2, ACLY, ACOX3, ACP2, ACP3, ADH5, ADPGK, AFF3, ALDH1A3, ALDH3A2, ALOX15B, ANG, ANPEP, ANTXR2, ANXA3, ARG2, ARHGEF7, AUH, AZGP1, BAIAP2, BBS4, BCAS1, BNIP3, C1orf115, CD38, CD9, CEBPA, CHRM1, CHRNA2, CMAS, CNTNAP2, COBL, COG5, CPE, CPEB3, CREB3L4, CTBS, CYB561, CYB5A, CYP2J2, CYP2U1, DBI, DCXR, DDAH1, DHRS7, DPP4, EHHADH, ENDOD1, EPHX2, ERP29, EXTL2, FAM111A, FAM174B, FAM3B, FDFT1, FECH, FXYD3, GCNT2, GLB1L2, GLB1L3, GLUD1, GMPR, GNE, GNMT, GOT2, GREB1, GSTA4, HERPUD1, HMG20B, HPGD, IL1R1, INPP4B, ITM2C, KIAA0319L, KLK2, KLK4, LIFR, LMO7, LPAR3, MAGEH1, MESP1, MIPEP, MON1B, MPPED2, MRPS23, MT1E, MT1F, MT1G, MT1M, MT1X, MT2A, MYBPC1, NANS, NBL1, NCAPD3, NEO1, NPNT, NSMCE1, PAK1IP1, PCCA, PEBP4, PPL, PPP1R13B, PPP1R7, PTN, PTPRM, RAB27A, RCAN3, RDH11, REEP5, RLN1, RNASE4, SCIN, SLC1A5, SLC2A10, SLC2A12, SLC39A10, SLC45A3, SLC9A2, SMS, SOCS2, SORD, SPDEF, SPINT2, ST6GALNAC1, STXBP6, TFF3, THYN1, TMBIM6, TMEM220, TMPRSS2, TRPM4, TSC22D3, TSPAN1, TUBB2A, TUSC3, TXNDC11, VGLL3, YIPF1, ZNF589
Column: mmc2.xlsx-CS_signature_genes-Gene-symbol
Caption: When examining gene functions on gene-by-gene basis using the NCBI-gene resource [https://www.ncbi.nlm.nih.gov/gene] (**Table S5**)  Table S5. Table of the 150 Citrate-spermine signature genes with manually curated functional annotations, related to Figure 5

Genes (25): ACAD8, AFF3, ALOX15B, ANPEP, AZGP1, EHHADH, ENDOD1, GOT2, MT1E, MT1F, MT1G, MT1M, MT1X, MT2A, NANS, NCAPD3, RAB27A, SLC39A1, SLC39A10, SLC39A2, SLC39A6, SLC39A7, SLC45A3, SMS, YIPF1
Column: mmc4.xlsx-Differential_Expression_Results-Unnamed_0
Caption: centered in each cohort before plotting to visualize similarities between datasets better. See also **Table S7**  Table S7. Differential expression results for citrate-spermine target genes, related to Figures 4 and 5

Paper: PMC9189124
